Paper: PMC12175892
Gene lists read by software from the paper's tables and supplementary files (Rummagene). Names were converted to human gene symbols, whatever the organism studied; row order is not kept.

Column: sciadv.adt3075_sm.pdf-1-Gene_name
Genes (36): EPHA4 CNN1 DHPS CRYBG2 CDKN1C GARIN1A ASNS HNRNPAB HLA-DPB1 DUSP19 EIF4E2 CPM PTTG1 CYP1A1 LMNB1 SNRPF COL1A1 ANKFN1 RBM5 AOC2 MYLK MT3 COL1A2 ACTG2 AVIL ARSD ADAMTS15 GALR2 MYH11 CHD5 FAM50A GGT1 NR4A1 CCRL2 DEPP1 RUNX1

Column: sciadv.adt3075_sm.pdf-2-GPR132
Genes (30): TCP11L2 SERPINI1 IFIT2 TMEM86A KCND1 TINCR HMCN1 RAET1G ZNF879 ZDHHC11 VWA5B2 PAPPA2 PTPRH GPR132 RDH10 PLCB4 LAMA1 MYO15B PTPN22 TAGLN3 PRKG2 LIPH P2RX2 GPRC5C LCA5 KLHL24 ZNF117 NATD1 SNCG SAMD9
